Gene lists read by software from the paper's tables and supplementary files (Rummagene). Names were converted to human gene symbols, whatever the organism studied; row order is not kept.

Genes (1681): PURA PDLIM5 LSM6 USP14 HNRNPC GTF2A2 DPM3 CLASP2 RPS7 MATCAP2 SNRNP70 USP7 COXFA4 RAB5C COPS8 S100A13 HSPE1 ANP32E MYL12B SFN ACTN1 BCAP31 H2AX TIAL1 PQBP1 ACADS LDHA DNAJA3 CDC37 AATF HUWE1 PPP2R5E ASCC2 UBE2D3 INTS3 RPS19 ME1 ARHGAP1 TIMM44 DECR1 LMNA EEF1B2 ARPC1A HNRNPAB TBCB TMX1 SH3BGRL P4HB EBNA1BP2 NDUFS3 PRDX6 GALNT7 PLIN3 SMC3 CDK1 DDX42 LAP3 SART3 CORO1B HEXA PCNA SRP54 CTSC PUM1 HNRNPLL NDUFB7 RAB35 ASH2L PCBP1 GTF2F2 RPL19 KRI1 KARS1 GPX4 RAN PGAM5 NUP214 BRAT1 YWHAG FDXR PLP2 CCAR1 DEK PGAM1 SCCPDH CDC42 BLVRA AP3D1 PSMB6 COLGALT1 SIGMAR1 CAST FN1 CCAR2 ACOT9 QNG1 VASP SLC27A4 CCT8 AGPS PNPT1 PDLIM7 HNRNPH2 SOD1 LSM4 NFIC GNG5 COPS9 IGF2R INPP5F IARS1 PLCB3 PEBP1 RAB1B SF3B2 NUCB2 ANXA2 LARP1 C1orf50 RABL3 ABRACL PPP6R3 DCPH1 UROD TIMM13 NNT TRAPPC3 LONP1 HSP90AA1 TRAPPC9 LMO7 TPT1 PYGL CSDE1 TP53I3 CDK5RAP3 TUFM PSMD8 ATP5PO SNU13 CDC123 DCAF13 SRBD1 TUBB SNRPF DBNL DNAJC8 SSR4 PFDN1 LAMB3 SOD2 SNX6 RER1 HACD3 RPL3 RPL10 CAPZA1 NUCKS1 RAB3GAP1 ACY1 DOHH NAP1L1 CCT2 RWDD1 PPP2CA UQCRH GAPDH CRYBG1 MCM6 BLVRB RAB22A SNRPE CIRBP PDGFRB COX6B1 DCTN2 RCC1 PSMD4 EIPR1 PCM1 TMSB10 WRAP53 RBBP9 PNKP FKBP5 LIMS1 TMEM43 MYH13 SLC25A4 PTPN11 ARHGDIA ILK CPT2 CD47 UBXN6 ZYX MMP14 EXOSC9 MAGED2 NUDCD1 TBCD USO1 RPS11 UFD1 CDK6 CPVL PTER KGD4 EIF5 CTPS1 IPO11 EML2 DHX9 RANBP2 MGST1 ALYREF GEMIN5 PAXX UBE2I GOLIM4 BICD2 LTA4H ADGRE5 CMPK1 NRDC MRPL49 DYNC1LI1 AP1B1 RAC2 ACADM DHX38 RUVBL2 FLNA GOSR2 SDHB RAP1B ADI1 NES PPFIBP1 ZC3HAV1L RBM26 UBE2L3 ATP5F1A HNRNPA1 PSMC6 CZIB CYB5R3 BRD1 TRMT10C TPM3 GBP2 VPS26A G6PD FERMT2 FHL3 VAMP8 ENOPH1 SON RCC2 FTO MTR PSAP IRGQ FLOT1 STRAP LAMB2 WDR12 FAM91A1 LRRC59 MYO1E EIF3I IKBIP RPL12 COPZ1 SF3A2 PXN GGH PDIA4 DBT SARS1 PACSIN2 HMOX1 EHD1 FARSB GMPR2 CAT ST13 ANP32A NCKAP1L P3H1 EPS8L2 PPA1 SLC25A6 ECM1 DIABLO IFI16 OLA1 YKT6 S100A3 TXNRD1 ARF6 PSMB2 AIMP2 CORO1C WBP2 PSAT1 MGST3 BAG2 MSN PLOD2 CCDC88A CD58 TOMM7 UBA1 FKBP9 SSBP1 NEDD4 TIMCC MAPK14 PHF14 TPM4 HNRNPD PRKAR1A TPD52L2 BAG3 SLC25A11 ELOC SNRPD2 AEBP1 CAPZA2 KHDRBS1 PMVK XPNPEP3 MVP RIC8A HMGN2 EEF1A1 TWF1 MRPL46 ALDH18A1 CPSF1 CD81 CHLSN SMC1A RECQL FOXK1 CD151 STAMBP FDPS PDHX UBE2D1 CHD4 STK10 UXT CMTR1 NCBP2 PFKP DCUN1D1 PPIA RPS27A GTF2F1 NSMCE4A PGLS RAB2B VPS35 EIF2S2 ARHGDIB NUDC MCM4 KRT19 ABCF3 RPS15 TUBA1C SCARB2 TRIP6 DDX21 HPCAL1 BAG6 TMEM126A DOCK1 RPL23 HSPA5 NUP85 FUBP1 SMC4 GTF2I GLRX ECPAS OGN WASHC2A MRPL18 CAVIN2 ALDH3A2 SSR3 PC CAP2 DNAJC7 GLG1 CRK RRP9 HMGN5 SAP30BP NDUFB4 HMGB3 BCAT1 HDLBP MT1E ACOX1 NT5DC1 PLAUR GAPVD1 FARSA CHMP1A PABPC4 GIGYF2 NPM1 LSM8 TATDN1 TUBG1 RIOX1 ZFPL1 ATP5PF DCTN1 LEMD2 ACLY LRP1 NAE1 GTF2E2 NANS MAP1B SRSF9 KHSRP MCFD2 ENO1 NME1-NME2 SDHA MRPS9 DYNLL2 RPLP2 IFIT2 DNM2 NAPG EXOSC2 LUC7L2 EIF3L WDR77 RRBP1 HMGXB3 DLST TOP2B HSP90B1 IMPA1 THOC2 WARS1 OCIAD1 MACF1 ZMAT2 SEC11A CASK TRIT1 CST3 APEH EIF3B PPP1R12A RBBP4 EXOSC4 GALK1 AARS1 MYL6 CETN3 DKC1 PFDN2 GSDME SLTM LDHB EEA1 MYOF MAN2A1 MTHFD1L PTCD3 CSTF3 HSPB1 GCLM DUT RAB5B DUSP3 PSMD2 COPS6 ADRM1 ACAT2 DAP3 TOMM5 TBCC MAPRE1 EPRS1 ATXN2 PEDS1 NDUFV2 ATP5F1B CDKN2C COPS4 NECAP2 LARS2 YLPM1 MTMR4 SNX3 HP1BP3 MAPK3 DDX39A DNAJB4 MDH1 PFKL COX17 PURB SUPT16H RIPK1 HMGN4 CAPNS1 PAFAH1B1 COPG1 NCK1 RPS6KA3 CTBP1 EIF4G1 LYAR AIP NUP205 MRPL53 HSPA4 SUCLA2 TNPO3 COL18A1 MCM3 RPL22L1 PPIF PSME1 LSM3 WDR1 RIDA DPYD RHOA HSPA14 PRDX5 MAPRE2 OXSR1 SNRPG PRPF40A DAD1 MICU2 G3BP1 NOLC1 NCKIPSD SNRPD1 RPA3 LCP1 SBDS RPS2 DCTPP1 CIAPIN1 SAR1A FXR1 POLR1D INF2 ATRIP ABHD10 THOC1 ALDH16A1 CPNE3 HSPD1 ZNF185 ITGA6 FTL MYG1 UBA3 BTF3L4 ETFB DERA AGO2 PRRC1 RAVER1 SARNP ZC3HAV1 RPS23 CAND1 MMS19 ANXA4 EIF5A EXOC3 GALNT2 HADHB ELOB NAT10 COMMD4 CD59 PBK MRPL13 RSF1 TWF2 IFI35 DCPS IDH1 STAT3 EZR UBLCP1 TRMT5 EIF4B ZNF706 EIF4A3 ERI3 EEF1E1 NENF EPN3 TNC PSMD10 GTPBP4 NAGK PLS1 TSN BTF3 FAM120A RAB10 OAT PRDX4 KPNA4 VDAC2 MOGS COPE PARP1 NUP160 THRAP3 COL4A2 CLIP1 IMMT NAGLU S100A16 NAXE GNPDA1 CCNB1 NDUFA5 SNX12 ATAD3A PGK1 GCN1 POLR2D EMC1 ILF3 TOP1 DNM1L ATP5PD ATP5F1D LAMTOR5 NDUFC2 AQR H2AC20 RHOC MOB1B LZTFL1 MIF SURF4 GID8 AAMDC MAP4 TPM2 LYPLA2 PDXDC1 AHSA1 NOL11 DDAH2 PSMB3 EIF4E RPS10 NOP58 PCNP NUCLEOLIN WDR75 ETFA DBR1 ENOSF1 QKI ARPC5L CDK11A GSTP1 WDR82 GOT2 BCAT2 EPM2AIP1 NKRF HMGN1 SPC25 WDR43 DSTN AK4 PSMA7 NME7 ITGB4 ARIH1 PGM3 RGS10 USP9X DDX27 MARCKSL1 RPLP0 PLAU STAT1 BUB3 SPAG9 DNAJC13 KPNA2 STT3A LSM5 UQCRB CRKL RIOX2 ATXN2L DHRS4 ERC1 DGAT1 ATP5IF1 HM13 PBDC1 MRPL12 TXNDC12 PRPS1 MPI ALDOA CCT4 XRCC5 ARID1A UNC45A DPY19L1 PYCR1 GLRX3 RPN2 PSMA1 RDH11 PDCL CAV1 DNAJB1 NPM3 UBA5 PRDX3 PYGB YWHAZ YWHAB ABCF1 UGP2 LRRC47 RMDN1 CRYAB UTP3 RPS4X IQGAP1 NCEH1 TMSB4X GPI RPL5 NUFIP2 CAPRIN1 SMU1 FUNDC1 PSME4 JPT2 LSM2 APOC1 UBE2M BCL10 PPP1R10 NPEPPS MYBBP1A ITPR3 PLEC MTA1 RBKS DYNLL1 SPARC ACAD8 CUTA ALCAM DES WDR41 PDCD5 AP2A2 ISCU PYCR3 TOP2A SURF6 YBX3 STAT5A FKBP4 GCSH ARFGAP1 TMED4 NPC2 CETN2 RBM25 MARCKS DBI USP11 PGM2 CYCS GET3 NPLOC4 PHF6 IDH3B GBF1 TIMM50 SPTAN1 RBBP7 ADK MANF SHMT2 H3-3B UQCRC2 MSH6 EIF3E CHMP1B EIF4A2 RPL36A SFXN3 KIFBP MYO1C CEP170 MCTS1 CARS1 NIFK SCRN1 ACO1 DDX1 RPL29 SET SLC3A2 ERH EMC4 SAMHD1 HNRNPU HCCS SUCLG2 SNX27 CBX3 SERPINH1 EEF1G SUGT1 GSN COA7 RARS1 TMEM245 NMD3 TMEM263 HSPA1B CHMP4B PPP1R7 SNRPB2 PDCD6IP CCT7 AKR1A1 FLOT2 ABR TBCE TBC1D2 GARS1 P4HA1 TMED10 NDUFB8 VAC14 PBRM1 PCBP2 RPL36 RNASET2 NDUFS6 ARF1 CRYZ TIGAR DNAJA2 DDX17 XPO4 CFL1 SNX8 SAE1 AKR1C3 OCIAD2 MYLK SLC25A1 MYEF2 CAMK1 TMED7 UQCRFS1 EIF6 AHNAK2 ATP5PB EHD4 POP1 RBMX HBD TGFBI POFUT1 DYNC1H1 GNL1 MCM7 SERINC1 UACA SNX2 ZFYVE16 RPL37 TIGD6 FOSL1 PHAX G3BP2 ATIC DDX18 TIMM29 PEDS1-UBE2V1 S100A4 DDX19B NOB1 TJP2 MTDH FTH1 SKP1 UMPS SLC7A5 UBA6 LAMP1 VAT1 TUBB4A CLINT1 GATM CTNNBL1 EIF1 CTSB MBP STXBP1 NT5C3A PPIE RAB5A RPS9 TSLIG3B RBM17 H1-0 COX5A DNAJC9 EIF1AD CTTN GOLGA4 RPL6 RPL7 HSPH1 PLPBP NHLRC2 CKAP4 TCEA1 NUP107 HDAC1 HPRT1 MON2 SEC13 CBR1 RAD23B SLFN5 RHEB MKI67 KIF3B PHB2 LRRFIP1 PFDN4 STK4 ZC3H4 CNN2 TRAPPC4 DDX5 NUP153 BOP1 RFC3 SFXN1 ANKS1A CS PSME3 ACTR3 MAGT1 LAMTOR3 PDIA3 GOPC SLC16A3 TRIP10 HNRNPK CPNE1 AIMP1 AGL ARHGAP5 XPO7 PPIB MACROH2A1 RPS16 TKT CNN3 XPO1 ZCCHC8 BIN3 RCN1 NDUFA10 TLN1 ENO2 DPYSL2 TAF7 PDIA5 ATP6V1C1 GMFB RNF31 HSPA8 HYOU1 EXOSC7 DRAP1 PWP1 ANXA6 STRN SERPINB7 PTGES3 PAPSS1 PALM2AKAP2 ACAA1 GAR1 HK2 GRB2 DYNC1LI2 ETHE1 SLIRP RPL30 CAD AHCYL1 ASNS RTRAF HSD17B10 SWAP70 RPL9 NDUFS8 CWF19L1 ANXA3 PREP NCAPG ACAA2 EIF5B GPD2 IVD PA2G4 COPS2 TGFB1I1 KRT1 EMD USP39 DLGAP5 MAT2B TUBA1A EEF1D RO60 ARPC4 ATP6V1G1 SPANXB1 ELP4 AK3 CNP HDGFL3 LOC102724023 IFIT3 TXNL4A NDUFB5 UBE2K DHX29 NSUN2 CISD1 BCLAF1 KLC1 PODXL DPP9 FABP5 UNC13D NUP155 HMBS TM9SF1 CNOT12 IDE DENR ECE1 CD2AP PMM2 ERI2 LSM7 EIF2B3 USP15 APMAP CAPG MT-CO1 VIM ACTR2 SNRPD3 ARL2 DPP3 MAPK9 SH3KBP1 TP53BP1 SH3BGR MATR3 SAMM50 PABPN1 HINT1 PTRHD1 CBX1 NUTF2 ECH1 TBC1D9B THOC3 RAB7A FH ASL GNAI2 ATAD1 PEPD ARFGAP2 AK1 PRPS2 THOP1 ARHGEF1 C12orf43 CNPY3 CELF1 PRKRA ATP2A2 UBE2N MED15 PLAA RPL18 PSMD12 SEC31A PRMT1 TUBB2A COPA AHNAK EIF2A PPP3CA DRG2 OSBPL5 IGFBP7 IKBKG OGDH NCBP1 PPIG RNF2 MT1X ANKLE2 RPL14 PDLIM1 FBXL18 MRRF GSTM3 PSMB7 PIN4 C1QBP AK2 TCP1 KRT8 S100A2 NAA10 SYNJ2BP PHPT1 POLR2I FLNB RPS8 MCCC2 RAB11B POLB ACBD3 ERO1A SRSF3 HDDC2 RPS21 MAP2K4 TAGLN2 RPL15 ACTR10 FUCA1 FNDC3B ANAPC1 LIPG LIG3 PDAP1 LMNB1 GLA SNRPA SF3B3 OSBPL9 SPR POLR1C TM9SF3 ARHGAP29 NXN GRHPR CLPX DNAJC3 TTC1 ATP6V1A TARS2 ACTA1 PGM1 PIR SMNDC1 APRT SRSF11 HNRNPA0 PARK7 GLRX5 ILF2 COPS7A NDUFV1 RPL13 UBQLN1 SQOR PCK2 DDX41 SNRNP200 AKT2 H2AZ2 MRE11 STAM2 TMEM205 SEPTIN9 ATL3 UBE2G1 CPSF7 TIPRL HNRNPF SEC61A1 PPT1 ANXA5 TBK1 S100A6 PUF60 RCN2 NDC80 MESD NUMB CNOT1 TENM1 TBCA MRPL57 CBX5 BUD31 GSTM2 PLEKHA5 IDI1 EDF1 IGBP1 PSMD1 EDC4 ACAD9 TES DST SMARCC2 CSTF2T SSB COL6A3 SKIC8 EIF2B1 AGK RPS20 WDR44 TLN2 C1orf198 SRSF1 NUBP1 LAMP2 GSTO1 RNPEP RNF114 LEO1 LRPPRC NUP88 UCHL3 LZIC MSH2 RPL35 DYNLT3 UBE2L6 RPS3A PITPNB SCOC H2BC21 RAP1GDS1 RTCB SRRM2 THYN1 KPNB1 ATP1A1 API5 SRPRA WDHD1 SRP9 NDUFA8 SEPHS1 COPB2 HSP90AB1 SF3B1 PFN1 AKR1B1 SH3GLB1 CLTC CHCHD3 TALDO1 ISOC2 DDB1 ARPC2 DDX47 DIP2B IPO5 PTPN1 SPATS2L BTAF1 PTGR1 GOLGA3 DIS3 PTPA SCRN2 DCTN4 POLR2L TRIO ACTN4 RARS2 NOMO3 RPL31 SMIM12 SLC4A1AP SF3A1 MARS1 PDIA6 ACOT7 ROCK2 HAT1 SEC23B DDX6 CYB5B GOLGB1 DHX30 BANF1 ALDH9A1 DPT VPS28 ISG15 ALDH6A1 PDPR PARN CEBPZ WASL ASAP2 BLMH SORD AASDHPPT KRT16 FUT8 RBM22 VCL EIF3J CLIC4 SRRM1 NAMPT BAX RUFY1 TNFRSF11B DDRGK1 HEXB SRP14 LSM14A ERP29 EIF2S3 RAB6D RPL32 EML4 RPLP1 OGA CEP120 UAP1 JPT1 KTN1 AP2S1 LETM1 PFAS MT-CO2 ALKBH5 YARS2 SGTA NMT1 PAICS MTAP KCTD14 PAFAH1B2 CSTF2 CFAP20 RPL38 CD2BP2 NAA50 GHDC SMARCE1 CPOX CNBP RANBP1 COX7A2 DDX3X MAGOH SEC23A VTI1B NIPSNAP3A RIF1 H1-4 GNL3 UPF1 GPX1 MT-ND4 TBCEL SUCLG1 SMCHD1 NHP2 NIBAN2 EIF3C UQCRC1 MRTO4 FEN1 CSRP2 PSMA4 MCU ACIN1 PTBP1 COTL1 NOSIP RFC4 CGAS PAPOLA UTP14A MYH10 OTUB1 DIAPH1 MAX SLK SRP68 SF3B5 ALDH7A1 BASP1 ECHS1 PKM RPS26 HAGH GNA11 RHOG CACYBP NEDD8-MDP1 SH3BGRL3 USP47 SERPINB6 ECI2 LHPP STRN4 PEX19 NDUFAF2 GART GPATCH4 CIAO2B PRKAA1 GLUD1 RACK1 RPL4 PML HDGFL2 STOML2 HNRNPH1 PRRC2C PPP2R1B MRPL28 NUDT5 ACAT1 CFDP1 PSMD6 RPL27 PSIP1 ADIRF YWHAQ CBR3 HIBADH LIG1 SNW1 APEX1 ARF4 METAP2 HEBP1 CDC73 PRXL2A UBR4 PCIF1 NT5C VBP1 ERP44 BRK1 TXNDC5 TUBB6 UBE2E2 ECI1 FUNDC2 TSLIG2 HACL2 PSMD9 DSG2 CKAP5 AP2A1 PSMB5 SEC24B DDOST IFT25 STMN1 GEMIN4 CSTB BPHL MYO9B MYH9 ADSS2 EWSR1 AGPAT3 COPB1 TPI1 GNAI3 GNPNAT1 RPL11 PHF5A MPRIP HLA-A KPNA1 SELENOH RAD23A UCK2 ME2 CD9 ITGAE EIF3G DFFA DDT COX7C CANX ADD1 HNRNPM IFIT1 KPNA3 RAD50 CCDC6 MLEC STXBP2 GSS ESYT2 GSTZ1 MAD1L1 ILKAP RPS3 HCFC1 TSC22D1 NUP37 SREK1 H3-7 NDUFAF3 MAIP1 STT3B RTN4 TXLNG UFL1 ENSA HLA-B EPS15L1 LMNB2 NUMA1 ARHGEF2 LGALS1 SPTBN1 MRPS26 EIF3D LSM12 RPA1 ACSF2 REEP6 HNRNPA3 TOMM34 ANXA1 MRPS7 DMAC2L COX4I1 TPD52 SYNCRIP DTD1 CRIP2 EIF3M MPG EIF2AK2 ATP5ME FKBP3 XRCC6 PNPO TXN2 MCM10 CAVIN3 PSMC2 CDK5 TOMM22 SRI YARS1 ARMC6 GBE1 DNPH1 RPSA DNMBP RANGAP1 PKN2 THBS1 TCOF1 EFHD2 LARS1 EXOC7 AHCY GPD1L NAPA ACO2 RPL35A ESD TRNT1 CUL4B PDLIM4 SERPINB1 DBN1 PHB1 PEA15 VAPB PDXK GALE NIPSNAP2 YWHAH PTMA LOXL2 MDH2 CALU MRPS16 TXN S100A10 WDR18 RAB14 CSNK2A1 S100A11 KRT18 PRKDC TIMM8B RBM12 TPR GSDMD TP53 SLC25A24 RPS27 ITGB1 TMPO PUS1 EIF2B2 HSD17B11 PEF1 CSE1L LTBP4 ELAVL1 TRIM5 KLC2 TFG NDUFS5 FAF2 ARPC5 NUP133 TRADD NLE1 EIF3K APLP2 GDI1 GAA HLA-C FASN AIFM1 HEBP2 CCN2
Column: media-2.xlsx-Sup_Table_I-Unnamed_0; media-2.xlsx-Sup_Table_II-Unnamed_0; media-2.xlsx-Sup_Table_II-Unnamed_2; media-2.xlsx-Sup_Table_II-Unnamed_4; media-2.xlsx-Sup_Table_II-Unnamed_6; and 1 more

Genes (685): MYH13 RIF1 HNRNPA3 PUS1 TMED10 TPT1 NPM3 PAICS CNOT1 GID8 ECE1 RPS9 ZNF706 SNRPF HMOX1 RAB5A THOC1 PYGL MIF NCBP1 ZMAT2 MGST1 CAPG RAB6D ATP2A2 MAPRE2 SHMT2 IFIT3 BCLAF1 TRIM5 BCAT2 ECM1 BTAF1 PNPO MCM7 TPM3 YARS2 NMD3 SORD HMGXB3 ACAA1 HLA-C SEC13 ATP5PD ENSA PPP2R1B RPL36 CNPY3 AEBP1 GNPDA1 FTL THBS1 LAMTOR5 CHD4 ARFGAP2 TJP2 ANXA4 DTD1 UFD1 VAMP8 OSBPL9 HNRNPH2 TIMM8B COL4A2 LEO1 PGM3 EIF4E DNPH1 NHLRC2 PBK NUTF2 TGFBI HBD TKT S100A11 USP11 SCOC PYCR1 TSC22D1 SCRN2 NHP2 NCEH1 THOC2 VASP SLC25A1 SNRPD3 APMAP H3-7 ATAD1 ARPC1A APRT UBQLN1 CFL1 XPO4 FUCA1 DMAC2L TRAPPC3 RPL12 DYNLL1 ATXN2L EML2 ABRACL VPS28 METAP2 PHF6 CHLSN LCP1 RNF2 MCU ITGA6 GNL1 SSBP1 ETHE1 CIRBP INTS3 CAMK1 FKBP5 RAB35 RPL7 SLC27A4 MAD1L1 NXN AIMP2 HAGH NPC2 ZC3HAV1 IFI16 LAMP1 DIP2B CNP ANXA2 AGK TIPRL SPATS2L WRAP53 PRPS2 DFFA NDUFB8 SMCHD1 POFUT1 LSM7 RPL32 S100A10 MRPS7 CCT4 ALCAM TNC LSM4 RBBP7 SRBD1 PHF5A PXN EIF1 TMEM263 UBA5 GCSH YLPM1 PSMB2 LSM14A GSS PRKDC RPL5 SEPHS1 TWF2 RPLP1 MRPL53 FTH1 BRAT1 SURF4 GPX1 MAGED2 CD81 ZC3HAV1L SARNP ENOPH1 BAG3 KGD4 GLG1 GNPNAT1 CORO1C PC CDK5RAP3 DIS3 MAP1B TMSB4X CIAPIN1 ASL BTF3L4 ADIRF PDGFRB LRRFIP1 MT-ND4 GNAI3 TATDN1 SH3BGRL3 LSM3 PCIF1 ATP5PF COX5A ABCF1 TXN TXN2 MESD CBR3 SLC16A3 SCCPDH CAST RHOC BICD2 WDR43 IKBIP GSTZ1 DPY19L1 MAIP1 STRN HMGN4 CSRP2 IFIT1 MYG1 MMP14 PGM2 KRT18 WDHD1 CDC123 PTRHD1 TARS2 ITGB4 SDHB PDLIM5 GNA11 RAB11B SSB CNOT12 PSMD2 ATP5PB DHRS4 CTSC PSMB3 TOMM7 CWF19L1 DDX18 DCTN4 KRT19 MTHFD1L FBXL18 SURF6 H3-3B WDR75 SPANXB1 ENO1 MRPL57 PLAA SH3BGR ACADS UCK2 PTGES3 TMEM43 GATM GET3 SIGMAR1 GEMIN4 CYCS HNRNPA1 DBR1 ANKLE2 ERI3 COL18A1 INPP5F MRPL18 RABL3 GAPVD1 IDI1 DPT AHNAK PTER DNAJC7 MRPL12 BASP1 GLA FLOT1 BAX PALM2AKAP2 TRADD TTC1 RPLP2 DBN1 PPP1R10 PHF14 GPI COPS8 ALDH16A1 NIPSNAP2 PRPS1 PTBP1 PPIG PHAX NOLC1 GSDME GOPC RAB5B BAG2 RPA3 POLR1D UTP3 PLOD2 WARS1 DDX41 CRYBG1 MOGS TRMT5 CD58 DDT KRT1 TMPO DERA STT3A NUP85 THYN1 PRRC1 HPRT1 MTA1 IVD PPP1R12A NDUFB5 SERPINH1 EZR ASCC2 TPM4 ECH1 ILK BRD1 TPM2 TXNDC12 LMO7 CD2BP2 UQCRB CCDC6 UMPS NPM1 AIP HMGN5 PRDX4 SNX8 LAMB3 HSD17B11 CLPX NUDT5 NUP37 TAF7 PML LHPP CBX1 CAT GCLM DNMBP RPL23 AP2S1 CALU S100A6 GBP2 S100A13 ERH C12orf43 LOXL2 IKBKG OGN HMGB3 TUBB4A ADK DNAJA2 NME7 RPL14 NAP1L1 NUP160 S100A16 WASL AGL CAVIN2 BCL10 C1orf198 HMGN2 MTR IFI35 MKI67 ASNS FARSA USP15 ATP5F1B AP3D1 PFKP TRMT10C OSBPL5 UROD VAC14 EIF2B3 ZFYVE16 PHPT1 RIPK1 GTF2A2 FAF2 COX6B1 PDIA5 UBE2D1 TPI1 BCAP31 ECPAS POP1 IPO11 LMNA DBT RPL10 DNAJC8 SLFN5 NDUFB4 RBMX AHSA1 FN1 GIGYF2 SRSF11 TAGLN2 TP53I3 DDX47 RO60 DCTPP1 PCM1 MAP2K4 PGAM5 TCEA1 BLMH AP2A2 MCFD2 HSPB1 CEP120 RPS19 MT1E STAMBP NAGLU DBNL DSTN LTBP4 GALNT7 NCAPG LSM5 HK2 CPNE3 S100A4 DDX21 EMC1 VPS35 ACAT2 PFDN1 GLUD1 HNRNPF UAP1 POLR2L TRAPPC4 GPATCH4 DYNLL2 SAP30BP RPN2 H2BC21 DDX27 ACTR10 UQCRFS1 SMNDC1 RER1 GNG5 NDUFS5 EIF5B CDC42 CELF1 SAR1A LSM8 STAM2 PCBP2 TMX1 COPS9 DAD1 DES RNF31 CDK11A PCK2 FKBP9 SPC25 IFT25 NAXE DPP9 ACTA1 DRAP1 SFN SCARB2 UCHL3 PODXL NEDD8-MDP1 GSTM2 SEC61A1 LRRC59 SPR MT-CO2 MTDH EPS8L2 NCKIPSD UXT RMDN1 PKN2 CPT2 EXOSC4 PDLIM1 RAB5C GBF1 ANXA3 SAMHD1 SREK1 MICU2 DLST SLIRP SMARCE1 ECI2 RPS27A STXBP1 PTPA SAMM50 NOB1 RPS15 NUCKS1 RWDD1 MANF PSMC6 BLVRB CKAP5 CRYAB PAFAH1B1 EIF2B1 NCBP2 NT5C3A ENOSF1 CS NIFK ERC1 MYBBP1A CUTA ARHGEF1 EMC4 STAT1 MAGT1 MTAP RPS26 ITGAE ALYREF EXOC3 DYNC1LI2 ANKS1A TMEM126A MRPL28 MT-CO1 MCM10 UBE2L6 TIGD6 NFIC HLA-B PPIF RPL27 RPL31 CLINT1 MCTS1 EIPR1 CGAS MON2 COX17 PTGR1 NUCB2 RPL22L1 COL6A3 SNX12 ZNF185 EIF3M FTO RPL37 NCK1 AK4 HSPA8 SUGT1 RAB22A NRDC COPZ1 TUBB2A SRSF3 HP1BP3 COLGALT1 PIN4 ZFPL1 BANF1 SSR4 RIOX2 LDHA NUP214 PAPSS1 PDAP1 SLC7A5 RPS27 TUBA1C CD151 MPRIP UTP14A LRP1 PFAS CPSF7 TGFB1I1 NDUFS6 ACAD9 ISCU SLC4A1AP CHMP1B TNFRSF11B PBRM1 TMSB10 PLS1 IPO5 TUBG1 MYLK WBP2 RPL38 DGAT1 SRPRA CLIC4 NDUFAF3 SOD1 ACBD3 ZYX TRIP6 GMPR2 GAPDH DDX39A ARMC6 KRT8 ILF3 TM9SF1 LARS2 EXOSC7 ALDH3A2 TBCEL RBM26 RPL36A PYCR3 TXNRD1 GALE RPL6 UBXN6 CTNNBL1 ISG15 ARPC5 QNG1 YWHAB CFAP20 HIBADH CCAR1 DNAJC3 JPT1 HSPA14 FABP5 COMMD4 XPNPEP3 PNPT1 DBI UBE2E2 ME2 RPS4X ARF6 BAG6 SERPINB7 MYO9B GTF2I RBBP9 MT1X HDDC2 WDR82 LYPLA2 PDCL AK2 CTBP1 ARID1A POLB MRPS16 CNBP IGF2R
Column: media-2.xlsx-Sup_Table_III-Unnamed_16

Genes (608): NDUFS6 DPT WDR82 GCSH FKBP9 CSTB GRB2 MMP14 RPL36 PYGL SPATS2L SAP30BP FUCA1 RPS15 SSBP1 CRIP2 AATF INPP5F NDUFAF3 POLR1D CUTA CPT2 NIFK IFIT1 ADK PPP1R12A SLC25A1 IGF2R RPLP1 CD47 PLS1 NDUFB8 MRPL18 DBNL ECH1 TMEM126A RPL36A SH3BGRL3 PPP2CA SH3BGR SEPHS1 DRAP1 DIP2B DCTPP1 RNF31 DFFA CALU AKR1A1 PDGFRB ISG15 GAA HLA-B COX7C ECM1 ZFPL1 UXT TIGD6 GLA XPO7 UBQLN1 NCBP1 S100A16 HADHB NDUFB5 BAX ACTR10 COPZ1 RAB5C PLOD2 GBF1 DCTN4 RPL38 LEMD2 PSMC6 LCP1 GSTZ1 TUBA1C PCBP2 HBD ZYX CD151 PBK ATP5F1B HMGN2 TRAPPC3 XRCC5 NCAPG PYCR1 NUP160 CTBP1 EXOSC7 CPSF7 NPC2 DAD1 ACTA1 AGL ME2 YARS2 NUP153 MTAP MCM7 PYCR3 UQCRFS1 ATAD1 SURF6 SAMHD1 FABP5 EIF1 MRPS7 FN1 GPX1 TMED10 MYG1 PFAS GOPC CRYBG1 MT-ND4 NMD3 MCTS1 MRPS16 KRT1 RPL23 OSBPL9 PXN DTD1 JPT1 GCLM PABPN1 PDIA5 NDUFAF2 HNRNPA1 ATP5PF VAMP8 CAVIN2 NRDC PGM3 MPI AK2 NCK1 CCDC6 MGST1 ITGA6 LIPG CFAP20 PDLIM4 IFI35 CNBP PAICS MT-CO2 CLPX ERC1 RHOG MRPL12 H3-3B NPM3 CD9 PTBP1 GNPNAT1 PML RMDN1 CNN2 SLFN5 PUM1 ARHGAP29 RPS26 BCAP31 ARPC4 LTBP4 TGFBI CD2AP CEP120 XPNPEP3 COPS9 UBE2E2 EMC1 COL18A1 S100A2 EIF2B3 DDX39A NAMPT RAB5A MIF LSM5 TBCEL HSPA8 PALM2AKAP2 PIR FHL3 AQR RRP9 COLGALT1 SMCHD1 CAPRIN1 CBR3 LYPLA2 ENSA HINT1 KIF3B ATRIP ELOB ERH USP11 POLR2L CAPNS1 TUBB2A RPL14 MYL12B TRMT10C RPL37 RPL6 MOGS CAPZA2 SPARC DLGAP5 PRRC1 PAPSS1 COPS8 DDX21 RABL3 TIMM8B CLINT1 ASH2L PAFAH1B2 NSMCE4A MTR FERMT2 SNX12 EXOSC4 DPY19L1 TNFRSF11B GET3 CELF1 YWHAB ENO1 C12orf43 CCT4 EXOC3 TMX1 ABCF1 RBBP9 MAPRE1 GNL1 WARS1 ASL GSTM2 UBA5 NCKAP1L HAGH C1orf198 NIPSNAP3A HIBADH SEC23A SF3A2 TRIT1 CDC42 TNPO3 ARFGAP2 SRSF11 UACA ARMC6 SFN DHX38 DDRGK1 PFDN1 BAG3 PNPO H2BC21 USP15 ERI3 ZMAT2 QNG1 MT-CO1 BOP1 EIF5A LSM4 ACAA1 TAF7 RHOC MARCKSL1 PKN2 ADIRF TXNDC12 ITGAE HLA-C NDUFS5 DNAJA2 CNPY3 UQCRC1 GSDME ACADS SDHA CHLSN AHSA1 TIGAR ATP5F1A PUS1 GSS UAP1 NUTF2 CHMP1B ENOPH1 TPM4 NCEH1 ALDH3A2 MKI67 SNRPG SPC25 S100A13 TOP2A PHF6 NOB1 RAB11B NT5C3A UTP14A GID8 PTGR1 VIM TIMM50 RWDD1 TRMT5 WBP2 NAT10 UTP3 AHCYL1 PPP1R10 H1-0 ANKS1A NEDD8-MDP1 ST13 BCAT2 SURF4 CANX ZC3HAV1L RAB6D NAE1 RPL4 RPL29 DNAJC7 ACSF2 PEPD RAP1B CSDE1 DES THYN1 KRT8 TPI1 NXN MAD1L1 TPM2 APRT CBX1 CMPK1 DYNLL1 LSM7 AK1 NDUFS8 HSD17B11 TTC1 PAFAH1B1 SEC61A1 RPL18 KPNB1 MRPL57 GNAI2 ADGRE5 GEMIN4 GATM LARS2 MYL6 HMGXB3 CKAP5 AEBP1 ILK PBDC1 COL6A3 EXOSC2 MRPL53 UQCRB TIPRL PDCL PAXX ANXA2 SNRPF IVD SERINC1 SIGMAR1 TPD52L2 NDUFC2 S100A10 WDR77 MT1E DBI ZC3HAV1 CYB5B VASP IPO11 S100A4 IFIT3 METAP2 COX5A HMOX1 PIN4 CD59 UFD1 DERA OGN AIMP2 RPL10 TSC22D1 CNP RPL32 TXN HNRNPH1 CIAPIN1 TOP2B CAMK1 PFKP S100A11 PHAX NDUFB4 AGPAT3 AK4 SLC16A3 PRXL2A NUCB2 MICU2 FAM91A1 RPS27 PPIG TNC RIC8A RPS16 TGFB1I1 SRBD1 INTS3 CAVIN3 RBM26 DGAT1 HMGN5 GAPDH ARHGEF2 ATP5PD IDI1 GBP2 ITGB4 POLB TMSB10 HNRNPA3 DDX41 SAR1A PRPS1 SMARCE1 NCBP2 EMC4 FTH1 KRT18 RPS23 CD58 CTNNBL1 USP39 RBM25 LMO7 BTF3L4 THOC2 SUGT1 PSAP PTER RNF114 EIF3M THBS1 LEO1 HPCAL1 TJP2 OSBPL5 ATP2A2 CTSC VAC14 IKBIP CZIB ACAD8 S100A3 MON2 KRT19 LAMP2 HMGB3 IFIT2 SCARB2 PCIF1 FUNDC2 PC BLVRB RAB5B UROD SAMM50 SRSF3 DNAJC3 AP2S1 MYLK PSMB2 BANF1 HNRNPH2 FARSB BRD1 CDK11A LSM8 RBBP7 SARNP PTGES3 ISCU HSPB1 TXN2 CAT VDAC2 ZFYVE16 GGH NUP155 H1-4 SNRPD3 FTO MCFD2 MT1X HLA-A EEF1E1 CDC37 RPL7 NUP214 FBXL18 CNN3 LAMTOR5 MCU TP53I3 RPL27 CWF19L1 PPP2R1B MAP2K4 CSRP2 TPT1 SDHB PHF5A RPL19 COMMD4 BRAT1 STAM2 UBE2L6 TMSB4X NDUFB7 TBC1D9B CRYAB TMEM43 APOC1 TRIM5 SRPRA THOP1 ARPC5 PHF14 MAPRE2 DDX47 VPS28 FTL DLST AP2A2 HSPE1 ECPAS ECE1 MBP ELOC TMPO UCK2 APMAP DDB1 KRI1 PNPT1 HSPA14 DNAJA3 TUBG1 RPS9 UBR4 NAGLU RGS10 SNX8 DHRS4 TMEM263 MAGT1 SERPINB7 ABRACL RIOX2 DNAJB4 CHD4 TOMM7 NME7 SOD1 WASL CYCS PMM2 TENM1 USP9X ANXA4 CIRBP HPRT1 GTF2E2 DCUN1D1 XPO4 GNG5 MYOF ATP5PB MYH13 TXNRD1 GLRX
Column: media-2.xlsx-Sup_Table_IV-elements

Genes (163): NDUFB5 DHRS4 SRSF3 TP53I3 METAP2 CLINT1 ACTA1 DPT LSM5 FKBP9 CRYAB MAPRE2 POLB NMD3 APOC1 ANKS1A ACADS TXNRD1 RAB5B CSRP2 RAB6D GNPNAT1 SSBP1 PSMB2 HSD17B11 TMSB10 CELF1 CTNNBL1 RAB5C AP2S1 VPS28 TIGD6 GID8 HBD SCARB2 RPLP1 GSDME FABP5 SFN PYCR1 MT-CO1 UBA5 SURF4 MYG1 FBXL18 PNPT1 TNFRSF11B CUTA ZFYVE16 DRAP1 LARS2 EIF1 HSPA8 NPM3 FTH1 SEPHS1 H3-3B TOMM7 MYH13 CEP120 NDUFS6 NAGLU CNBP GSTZ1 FUCA1 GET3 TPM2 ERI3 SAP30BP DDX39A SAMM50 MT1E SPC25 TUBA1C ATAD1 ACAA1 SLFN5 PTGR1 SEC61A1 GBP2 GSTM2 EXOC3 RPS26 DES MT-CO2 RPL36 GEMIN4 MIF NIFK RPL32 ENO1 KRT18 HPRT1 UXT SURF6 GNG5 ENOPH1 PCIF1 USP11 HNRNPH2 ME2 IFIT3 NDUFB8 LSM4 COL6A3 SDHB RAB5A CPT2 PHF14 TUBG1 DDX41 TMSB4X DCTN4 TIPRL BTF3L4 RHOC COX5A BCAP31 GATM PPP1R12A DGAT1 ACTR10 RPS15 CYCS HAGH DERA DYNLL1 AEBP1 GCSH KRT16 PPP2R1B ZC3HAV1L RABL3 TGFB1I1 UBE2L6 MAGT1 IFIT1 TGFBI MT1X FTL PKN2 MCTS1 NCBP2 S100A11 RPL37 PYCR3 VAC14 DSTN RPS27 INTS3 RAB11B ADIRF DFFA PRPS1 FTO OSBPL9 ATP5PB CDK11A LYPLA2 KRT1 PLS1 ZFPL1 IPO11
Column: media-2.xlsx-Sup_Table_V-Unnamed_0; media-2.xlsx-Sup_Table_V-Unnamed_8

Paper: PMC10849620
